Gene lists read by software from the paper's tables and supplementary files (Rummagene). Names were converted to human gene symbols, whatever the organism studied; row order is not kept.

Genes (76): AAK1, ABAT, ACTRT3, ACVR2B, ADRA1A, AFF4, AGO1, ALDH4A1, ANKRD44, ANKRD52, ANTXR1, ARSG, ATP8A1, B3GAT3, BACH2, BCL2L11, BCOR, BEND4, BMPR1B, CARMIL3, CCDC6, CCT3, CD72, CDK6, CELF2, CELF6, CETN3, CLCN5, CLVS2, CNTLN, CNTNAP2, COL16A1, CPN1, CREB3L2, CRTAC1, CTDSPL, DMBT1, EBP, ELAVL2, ELL2, ENSA, EPB41L1, ESRRG, FAT3, FRMD4A, FUT9, GPANK1, HNF4G, HSPA4L, KLF3, LDLRAD4, LSM14B, MACIR, MCMBP, MECP2, MMP10, MTMR12, NAA35, NPSR1, PCYT1B, PHC3, PKN2, PRRT3, RABL6, SNTB2, SOWAHB, TANC2, TGM1, TLE4, TNXB, TSPOAP1, TTBK2, USP47, WDFY4, ZFAND4, ZNG1F
Column: 12885_2015_1522_MOESM1_ESM.docx-3-7_mirs

Genes (78): ARK2C, BTBD8, CNPY3, EXOC5, FAABTP, FBXO36, FOXP2, FRS2, FZD5, GFOD2, GNG11, GRIA3, HAS3, HBE1, HIPK2, HOXB3, HP1BP3, IGF1, IL16, INHBB, INTS6, LMBR1L, LMBRD1, LRP2, MARK1, MBNL1, MDGA2, MED1, MYLK, MYO16, MYT1L, NFAT5, NFIX, NOVA1, OLFML2B, ONECUT2, OXSR1, PBXIP1, PEA15, PHF19, PHF20, PLSCR5, PMEPA1, PNRC1, PPARGC1A, PPIE, PTGER3, PTPRK, RALGPS1, RASGRP2, RBBP6, RBFOX2, RC3H1, RFX4, RHOBTB1, RPS29, SEC61A2, SLC25A15, SLC5A3, SLC67A2, SMS, SOBP, SOS1, SOX5, SP1, SPIRE1, SRA1, SSX2IP, ST3GAL4, TAF4B, TEAD1, TM6SF1, TNIP2, TNRC6B, TOMM70, TOX, TPP2, TRO
Column: 12885_2015_1522_MOESM1_ESM.docx-3-EPHA8

Genes (79): AASS, ABCA1, ABCA2, ABLIM1, ACAD11, ACP3, ADAMTS6, ADCK2, ADCY1, ADGRB3, AFF2, AGPAT3, AGPAT5, AHI1, AHR, AK2, ALG12, ANK1, ANKRD1, ANKRD7, ANKS1B, ANKS6, ANKZF1, ANTXR2, ANXA13, AP2A1, AP3M1, APOB, APOBEC3G, APOBEC3H, AQP11, ARG1, ARHGAP21, ARHGAP22, ARHGAP29, ARHGEF12, ARPP19, ART3, ASB4, ATP13A4, ATP1A2, ATP2A2, ATP5PB, ATP6V1G3, ATXN1, ATXN7L1, BAZ2B, BCAT1, BCL11A, BICDL1, BMX, BRPF3, BSDC1, BTBD8, CABP1, CACNA1C, CACNA1S, CADM2, CALCR, CALN1, CAPS2, CAPZA2, CASP10, CBX2, CCDC22, CCL14, CCL18, CCN6, CCNI, CD244, CD58, ETNPPL, TRAPPC3L, VAMP8, VPS13A, ZFYVE19, ZNF23, ZNG1A, ZNG1E
Column: 12885_2015_1522_MOESM1_ESM.docx-3-UNKL

Genes (77): ADGRE1, AGAP4, CDY1, CEP63, CER1, CFLAR, CGRRF1, CHCHD2, CHUK, CLCN6, CLK2, CLOCK, CNOT6, CNOT6L, COL27A1, COL2A1, COMMD6, COQ10B, CORT, CPEB4, CPSF6, CPT2, CRTC2, CRTC3, CSMD2, CTPS1, CTSD, CYB5A, DAZAP1, DCBLD1, DCX, DDAH1, DDOST, DEPDC1, DGKH, DLG2, DLGAP2, DMD, DYNLT3, DYRK1A, EBF1, EBF3, EDEM3, EFHC1, EFNA4, EFNB2, EGF, EGR3, ELOVL5, ENTHD1, EPAS1, EPN1, ERBB4, ERCC5, ETNK1, ETNK2, F13A1, FAM13A, FAM81A, FCHO2, FCRL2, FGD2, FGFR2, FKBP1A, FMR1, FOXK2, FRAS1, FREM1, FRY, FUT4, FXYD2, GAB2, GABRA6, GABRE, SACK1C, TMEM121B, ZFTRAF1
Column: 12885_2015_1522_MOESM1_ESM.docx-3-CD99

Genes (77): ADGRL1, ADGRV1, AGFG2, CNMD, GAPVD1, GDF11, GDF2, GDPD1, GGN, GIMAP2, GJA4, GOLGA3, GON4L, GPR85, GRM1, GZMM, HDAC8, HEATR5B, HIF1AN, HIF3A, HLA-E, HLF, HOXA10, HS2ST1, HSD17B7, HTATIP2, IFNK, IFRD2, IL17RA, IL6, IPO9, IRAG2, ITFG1, ITGAD, ITPR1, JAK3, KATNA1, KCNA1, KCNK15, KCNMA1, KCTD16, KDM7A, KIF27, KMT2A, KRT20, LAMA4, LARP4B, LEO1, LGALSL, LMO7, LMTK2, LPAR1, LRP6, LRRC58, LRRC7, LTBP1, LUZP1, LYSMD3, MAD2L2, MAP2K4, MAP3K2, MAP4K4, MCFD2, MED10, MED12L, MEF2D, METTL8, MGAT4A, MITF, MLANA, MOB1B, MPDU1, MPDZ, MPP1, MRPL28, SLC52A2, SLX1B
Column: 12885_2015_1522_MOESM1_ESM.docx-3-GADD45A

Genes (72): DISP3, JADE2, KAT7, MRPL9, MRPS16, MRPS21, MSH2, MSN, MTF1, MTMR14, MTSS1, MUS81, MYBPH, NCOA6, NDST1, NDUFS2, NECTIN1, NEUROD1, NFATC3, NLRP11, NPHS1, NPTX1, NPTX2, NRP1, NT5DC1, NUDT5, NUFIP2, NUP50, OCIAD1, OR13C8, OR51I2, P2RY6, PAPPA, PAQR3, PBX2, PCDHA1, PCGF5, PCMT1, PCNX1, PDE4B, PDGFRA, PFKFB3, PGGT1B, PHF12, PHF21A, PIK3C2A, PIK3CA, PITRM1, PLA2G4F, PLA2G5, PLCG1, POLDIP2, POP4, POPDC2, POU5F1B, PPARD, PPIL4, PPP1R12B, PPP1R12C, PRDM14, PRKCE, PRLR, PRSS16, PSMD5, PSPC1, PTBP1, PTGDS, PTPN2, PTPRE, PURB, PURG, TENM4
Column: 12885_2015_1522_MOESM1_ESM.docx-3-MRPL43

Genes (77): LMF2, OBI1, RAP1GAP, RAPH1, RBM14, RBM27, RCC2, RCOR1, RCSD1, REPS2, RGS1, RICTOR, RIMS4, RNF139, RNF38, RNF41, RNF44, ROGDI, ROM1, RTN4, SAMD13, SASH1, SATB1, SCAF11, SCAMP2, SCFD1, SCN2A, SEC22C, SEMA5A, SENP3, SERBP1, SERINC3, SESN3, SFSWAP, SHB, SLC12A1, SLC12A5, SLC12A6, SLC26A5, SLC33A1, SLC39A5, SLC39A6, SLC5A10, SLC9A2, SMAD2, SNX18, SNX4, SOCS4, SOCS6, SPAST, SPTB, SRPK2, SSX3, ST7L, ST8SIA1, ST8SIA3, STAP1, STK24, STXBP5, SULT1A3, TACC1, TADA2A, TAF12, TBC1D22B, TBL1X, TBP, TCHP, TDRD7, TEAD3, THOP1, TIMM44, TMEFF1, TMEM132B, TMEM170B, TMEM187, TMEM50B, WHR1
Column: 12885_2015_1522_MOESM1_ESM.docx-3-RABGAP1L

Genes (46): FAF2, TMX1, TNC, TNRC6A, TPM1, TRAPPC6A, TREX2, TRIM7, TRIM9, TRPM6, TRRAP, TSGA13, TSPAN1, TSPAN14, TTK, TUBAL3, TUBB6, UBAP2, UBE2H, UBFD1, UGP2, UMODL1, USP15, USP32, USP33, USP34, USP45, USP6, VLDLR, VPS37A, VTI1B, WFDC8, WIPF1, WIPI2, XIAP, YWHAH, ZBTB34, ZBTB44, ZC3H6, ZDHHC17, ZDHHC24, ZDHHC5, ZEB2, ZFAT, ZNF205, ZNF768
Column: 12885_2015_1522_MOESM1_ESM.docx-3-TMSB10

Genes (70): AAK1, AFF3, ARF5, ARHGAP19, ATXN1, BAD, BRWD1, C2, CACNA1C, CAPN13, CAPNS1, CARMIL3, CASKIN1, CC2D1A, CCM2, CD72, CDC16, CDC42EP1, CELF5, CLASP1, CLSPN, CNOT3, COL5A1, CPT1B, DAB2IP, DEGS2, DES, DLG2, DLGAP2, DNAI2, DNAJB5, DOT1L, DPM2, DPYSL2, DTNB, EEFSEC, EMID1, ENSA, EXOC3, FAM3A, FBXO33, FBXO41, FCN3, FCRLB, GRIK2, HNRNPU, INO80E, KCMF1, KCNMA1, KLK14, MUC1, NFAT5, NFKBIL1, NHERF2, ODAD1, P3H1, PHF21A, PTGDS, RABL6, RIMS3, SINHCAF, SPTB, STUB1, TNRC6B, TNXB, TPO, TRPS1, WNT3, YJU2B, ZFHX4
Column: 12885_2015_1522_MOESM1_ESM.docx-4-6_mirs

Genes (70): AFG1L, CENPV, EIF6, FOXN4, FOXP1, FRAS1, FSCN1, GAL3ST1, GAMT, GLI3, GPRC5C, GPRIN2, HMGA2, HS2ST1, HTR3B, IDH2, IL11RA, IQGAP3, ITGB2, ITGB4, JADE2, KLF12, KRABD3, LRRC42, LRRC45, LRRTM3, LTK, LYPLA2, MAD2L2, MAF, MAPK12, MCF2L, MDGA1, MED25, MTHFD1L, MUSTN1, MXD3, NECTIN1, NFIB, NKD2, NOG, NPHP4, NPPB, NRBP1, OBSCN, OLFM1, PHF8, PLCB1, PNPLA7, PPP1R13L, PRKCA, PRKCSH, PRPH, PTOV1, PTPN11, PURB, RABGAP1L, RALGPS1, RASAL2, RAX, RBM39, RGS12, RPS6KB2, RUSC2, SAT1, SCN9A, SENP1, SETD7, TONSL, TPRA1
Column: 12885_2015_1522_MOESM1_ESM.docx-4-FDXR

Genes (70): ABCC10, ABCF2, ACHE, ACVR1C, ADAMTS6, ADAMTSL1, ADCK1, AEBP2, AGBL4, AGXT, AHI1, AKAP5, AKNA, AKR1E2, ALKBH5, ANKRD24, ANKRD52, APRT, ARHGEF1, ARHGEF9, ARMC6, ARPC4, ASB1, ASXL1, ASZ1, ATP1A3, ATP6V1B1, ATP8A2, ATP9A, ATPAF2, B4GALNT3, BACH2, BAIAP2, BAZ2A, BCAN, BCAT2, BCL11B, BCL2L2, BMP1, BMPR2, BNC2, BRCA1, BRD4, BTD, BTRC, CDK15, CRYBG2, KDM1A, NAXE, SHANK2, SLC23A2, SLC25A39, SLC5A3, SORBS1, SP1, ST14, SYTL1, TFAP2A, TIMP1, TLE4, TMEM59, TMEM67, TRIM14, TRIM47, TUBGCP5, UROS, WDR45, WDR86, WDR90, YPEL3
Column: 12885_2015_1522_MOESM1_ESM.docx-4-SF1

Genes (73): AGAP3, CAD, CALML5, CALY, CAMK2B, CAMK2D, CAMSAP1, CASK, CASKIN2, CASP8, CCDC106, CCDC17, CCDC88B, CCL25, CCND1, CD300C, CD34, CDH23, CDK13, CENPL, CERCAM, CFD, CHD1, CHD5, CHST2, CHST8, CIB2, CLCN5, CLN3, CLU, CNOT4, CNTFR, COMP, COQ4, CORO1C, CREBBP, CREBZF, CRKL, CRTC1, CSF2RA, CSMD2, CSNK1G1, CYB5A, CYFIP2, CYP2W1, CYP4F8, CYP8B1, D2HGDH, DAP3, DCX, DDB2, DDOST, DDX24, DEPDC5, DLGAP1, DLGAP3, DMKN, DNAJC11, DRD2, DTX1, DUSP2, DYM, DYNC2LI1, DYNLRB1, ECI1, EEF2K, EFEMP2, EGR3, EGR4, FBXW10B, INTS11, TRMT2B, WHRN
Column: 12885_2015_1522_MOESM1_ESM.docx-4-CACNA1S

Genes (72): AGO1, EIF1B, ELAVL2, EMILIN1, ENAH, ENPP7, EPS15, ESR2, ESRRG, ETV5, EVI5, EXOC3L2, FAAH, FANCG, FBRS, FBXL8, FBXO30, FBXO44, FBXW11, FEV, FGF7, FHL1, FHOD1, FIGN, FOXN3, FOXS1, FRS2, FRYL, FUS, FXYD7, G6PC1, GATA1, GBGT1, GDAP1L1, GDF5, GFI1B, GHRHR, GLIS3, GPI, GPM6A, GPM6B, GPR45, GPS1, GPSM1, GPX2, GRAMD1A, GREM2, GRHL3, GRM1, GTF2E1, GUCA1A, GUCY2D, GXYLT2, H2AB2, H2AB3, H3-3B, H3C10, HCLS1, HES6, HFE, HGS, HIF3A, HIPK2, HIVEP2, HLF, HM13, HMGCL, HMGN2, KAT2A, LARGE2, TENT5B, TMEM255B
Column: 12885_2015_1522_MOESM1_ESM.docx-4-EHMT1

Genes (70): AGFG1, DRC3, HMX3, HOXB2, HPS1, HSD11B2, HSFY2, ICAM4, IDH3G, IGSF3, IL27, INCENP, IP6K2, ISCA1, JUND, KBTBD12, KCNF1, KCNH6, KCTD15, KCTD8, KDM4A, KDM7A, KIF9, KLK8, KPNA6, KRT81, KRTAP5-4, LBP, LCAT, LCE1B, LEPR, LHFPL6, LILRB2, LIN54, LIN7A, LMAN2, LMX1B, LRRC61, LSM10, LSM12, LUC7L, LY6D, LY6G5B, LYNX1, MAP4K2, MARCKS, MARK2, MARVELD2, MAZ, MED1, MED28, MEOX1, MESP2, MGA, MIA2, MICALL2, MKLN1, MOB2, MON1B, MOV10L1, MRPL12, MRPL43, MSI1, MTF1, MTMR1, MUC20, MYH7B, MYO7B, MYT1L, SEC16B
Column: 12885_2015_1522_MOESM1_ESM.docx-4-HMOX2

Genes (71): ERI3, NCOR2, NFASC, NFATC3, NKX2-5, NLGN2, NME6, NMNAT1, NMNAT2, NMT1, NOSIP, NOTCH4, NOVA1, NPC1, NPHS1, NR2C2, NRIP1, NRP1, NTN3, NTNG2, NTRK3, NUAK1, NUBP2, NUDT4, NUDT5, NUFIP2, NUP62CL, NXF1, OFD1, ONECUT2, OPA3, OR10X1, OR2AE1, OR8K3, OSBP2, OSBPL2, PALM2AKAP2, PAQR3, PCDH1, PCDH10, PCDH11X, PCDH11Y, PCGF2, PCNX3, PDLIM4, PEX16, PEX6, PFDN4, PHKB, PIGF, PISD, PITPNM1, PLA2G2E, PLA2G4B, PLAUR, PLEKHJ1, PLK1, PLPP7, PLSCR3, PLXNB1, POLN, POLR1E, POR, PPP1CB, PPP1R3E, PPP1R9B, PPP2R2C, PPP2R5E, PPRC1, PRDM14, PRKAB2
Column: 12885_2015_1522_MOESM1_ESM.docx-4-NCDN

Genes (69): PSIP1, PSORS1C2, PTEN, PTP4A1, PTP4A3, PTPN21, PTPRA, PTPRB, PTPRS, RAP1B, RARA, RASGEF1C, RBFOX2, RBM34, RBM4, RBM4B, RBMS3, RBMX2, RBP5, RC3H1, REPS2, RHCG, RHOBTB1, RHOT1, RND2, RNF125, RNF139, RRAS, RSL1D1, RTN2, RUVBL1, S100A3, SCAMP4, SCG2, SCLY, SCN8A, SCNN1B, SDCCAG8, SEC14L1, SEC24C, SENP3, SERPING1, SH2B1, SH3PXD2A, SLC22A7, SLC27A1, SLC2A4RG, SLC30A4, SLC35A2, SLC8B1, SMPDL3B, SMTNL2, SND1, SNTB2, SNX21, SNX29, SOCS6, SOX11, SP140, SPATA2L, SPNS3, SPTBN2, SPTBN4, SRP9, SRPRA, SRSF1, SSH1, ST3GAL2, STARD10
Column: 12885_2015_1522_MOESM1_ESM.docx-4-PRPF39

Genes (65): ANO7, ANO9, KMT5C, STOML1, STYXL1, SUOX, SVEP1, TACC2, TAF12, TAOK2, TBCC, TCF7L1, TEX264, TH, THOP1, TMED5, TMED9, TMEM39B, TMEM41A, TMEM54, TMEM79, TNC, TNFRSF4, TP53, TPCN2, TPI1, TRADD, TRAF3IP2, TRIM15, TSEN54, TSGA10IP, TSPAN14, TTBK1, TTF1, TULP1, TXNRD2, UBAC1, UBE2I, UNC45A, USP11, USP27X, USP4, VAMP2, VASN, VCPIP1, VTI1A, WDR82, WWC3, XIAP, XYLT1, YIPF3, YTHDF1, ZBP1, ZBTB38, ZDHHC5, ZFAND5, ZFX, ZFYVE28, ZMYND10, ZNF148, ZNF226, ZNF365, ZNF454, ZNF614, ZYX
Column: 12885_2015_1522_MOESM1_ESM.docx-4-STK4

Genes (8): ANO9, CRTAC1, FAT3, IRAG2, LRP2, PLA2G5, PTGDS, ZBP1
Column: 12885_2015_1522_MOESM1_ESM.docx-5-Predicted_targets

Paper: PMC4494690
